Source: Rummagene, which extracts columns of genes from supplementary tables. Genes are given as human symbols even where the study used another organism, and not in the table's order.

Genes (10): AKT1, BLMH, CFL1, GAPDH, HMGB1, LASP1, PFN1, PGK1, PPIA, UBE2I
Column: 41417_2024_731_MOESM2_ESM.docx-3-Antibody_name_1

Genes (146): ACIN1, AKAP1, ALKBH5, ALYREF, AQR, BCCIP, BCL11B, CAPRIN1, CDK1, CELF2, CENPC, CHTOP, CNBP, CPSF1, CPSF2, CPSF3, CPSF4, CPSF6, CPSF7, CSTF2, CSTF2T, CTCF, DAP3, DDX21, DDX3X, DDX54, DGCR8, DHX36, DHX9, DICER1, EIF3A, EIF3B, EIF3D, EIF3G, EIF4A3, EIF4E, ELAVL1, ELAVL3, EWSR1, FAM120A, FBL, FIP1L1, FMR1, FTO, FUBP1, FUS, FXR1, FXR2, G3BP1, G3BP2, GRSF1, GRWD1, GTF2F1, HDLBP, HNRNPA1, HNRNPA2B1, HNRNPC, HNRNPH1, HNRNPK, HNRNPM, IGF2BP1, IGF2BP2, IGF2BP3, ILF3, KHSRP, LARP1, LARP4B, LIN28B, MARF1, MBNL1, MBNL2, METTL1, MOV10, MSI1, MSI2, MTA1, MTDH, NAT10, NONO, NOP58, NUDT16L1, NUDT21, NXF1, PABPC4, PCBP2, POLR2A, PRPF8, PTBP1, PUM1, PUS10, RBFOX1, RBFOX2, RBM10, RBM15, RBM15B, RBM20, RBM27, RBM4, RBM7, RBMX, RBPMS, RNF10, RNMT, RNPS1, RTCB, SCAF4, SCAF8, SF3A3, SF3B1, SF3B4, SLBP, SMNDC1, SND1, SNRPA, SOX2, SP1, SRRM4, SRSF1, SRSF2, SRSF3, SRSF6, SRSF7, SRSF9, SSB, TARBP2, TARDBP, TIA1, TIAL1, TRA2A, TRA2B, TRMT10A, U2AF1, U2AF2, UPF1, WDR33, WDR4, XRN2, YBX1, YBX3, YTHDC1, YTHDF1, YTHDF2, YTHDF3, ZC3H7B, ZCCHC14, ZNF800
Column: 41417_2024_731_MOESM2_ESM.docx-5-RBP

Paper: PMC11016466
